Paper: PMC4527102
Gene lists read by software from the paper's tables and supplementary files (Rummagene). Names were converted to human gene symbols, whatever the organism studied; row order is not kept.

Column: 12014_2015_Article_9091.nxml--Gene_ID
Caption: group was defined to satisfy p < 0.05 in pairwise G-test, and RSC > **1**  Representative 31 proteins with p values <0.0001 in G test, and R SC values >2 or <−2, which means the fold change of a protein higher than 4 or lower than 0.25, in pairwise comparison between RA and OARA (n = 15)HLA-ATXNDC5DEFA1RPL7ATPM3S100A8VCLS100A9EZRFTH1KRT6APACAPMPOHLA-CKRT5LTFKRT14ACTN1KRT6CPOSTNCPQAEBP1COL15A1MYH11HBG2ASPNHBDC4ACOL12A1COL14A1FMOD
Genes (30): LTF TPM3 COL15A1 HBG2 EZR FMOD FTH1 KRT5 C4A HLA-C S100A8 HLA-A ACTN1 S100A9 VCL AEBP1 COL12A1 KRT14 POSTN COL14A1 CPQ ASPN TXNDC5 MYH11 MPO RPL7A KRT6A HBD KRT6C DEFA1
